Paper: PMC11574184
Source: Rummagene, which extracts columns of genes from supplementary tables. Genes are given as human symbols even where the study used another organism, and not in the table's order.

Column: 41598_2024_Article_79532.nxml-Table_1-Gene_names
Genes (15): TNF, TP53, IFNG, EGFR, ESR1, MYC, STAT3, PTGS2, PPARG, IL6, JUN, CASP3, BCL2, AKT1, MMP9

Column: 41598_2024_Article_79532.nxml-Table_2-Unnamed_0
Genes (7): TNF, EGFR, TP53, STAT3, AKT1, IL6, BCL2

Column: 41598_2024_79532_MOESM2_ESM.xlsx-Sheet1-Supplementary_Table_S2_Intersecting_targets_summary
Genes (129): MCL1, ADRA2A, MMP9, PTGES, RXRA, ADRA1D, CHEK1, JUN, CDKN1A, NR1I2, NPM1, IFNG, BIRC5, TNF, AHSA1, DPP4, GABRA5, PTGS1, TP53, CASP3, EDNRA, APP, CASP9, DRD2, MAPK14, HMOX1, IL4, AKT1, IL2, HTR1A, IL10, ESR2, SLC6A3, NR3C2, EGFR, NCOA2, DRD5, SLC6A4, PIM1, GABRG3, HSP90AA1, RB1, CCND1, PIK3CG, PDE3A, CDK2, PPARG, PTGS2, SCN5A, CHRM4, TOP2A, NOS2, SLC6A2, DRD1, TOP1, GABRA6, CALCR, CYP3A4, MAPK1, KCNH2, FOS, MYC, STAT3, CHRNA7, PCNA, NOS3, MMP2, CA2, HTR2C, F10, IL6, LACTB, INSR, ADRA2B, HTR1B, CASP7, HTR2A, EDN1, PARP4, PRKACA, ADCY2, ECE1, PRSS1, GSK3B, CCNA2, CHRM2, CD40LG, NUF2, GABRE, RELA, MMP1, XDH, FASN, ACHE, ERBB2, CHRM3, CHRM1, CDK4, ADRA1A, MET, PTPN1, OPRM1, NR3C1, PGR, ICAM1, CYP1A1, NFKBIA, ADRB2, OPRD1, KCNMA1, TYR, XIAP, ITGB3, MDM2, CHRNA2, GABRA3, CCNB1, ADRA2C, CHRM5, F2, BCL2, ADRA1B, ESR1, SLC2A4, GABRA2, GABRA1, BCL2L1, NCOA1, AR

Column: 41598_2024_79532_MOESM2_ESM.xlsx-Sheet1-Unnamed_1
Genes (919): SUMF1, XRCC5, COL18A1, TIPE2, LSM11, IL17RD, UFL1, TOMM70, SLCO2A1, CHD3, BOLL, ING5, MCOLN1, KIAA0753, CHGA, RETN, LAMP2, ABI3BP, PIAS3, DBT, MDM4, SLC12A3, APOL1, MC2R, CLCNKA, SULT2A1, CACNA1S, PFAS, FASLG, LBH, OGA, CTBS, ID2, FCGR1A, WNT5A, COL7A1, TIMP1, FLT4, RPS28, IL33, NFKB1, XRCC6, PRPF31, GC, CCL2, GLB1, NTRK1, EXT2, HSPG2, PTPRF, FBLN5, ARSB, INS, CTSL, CCR6, ARL6, COL4A1, ATP7B, CIP2A, ESR1, TINF2, IL9, ACP5, MYOC, COL4A4, TNFRSF1A, IFNGR1, PRKACB, LAMTOR5, UFSP1, PTDSS1, IL2, IFNA1, ADIPOQ, FBN1, ADA, RXRB, CILK1, BMP2, ADH1B, WRAP53, DDOST, PGF, PIK3CG, RECQL4, TNFRSF4, CIMAP3, FMOD, UBA5, ACTB, HSD3B1, IKBKE, SERPINF1, MPO, F2, EFNA1, EXOSC8, TIMP4, GCG, CTSK, CLN6, ASXL1, TMEM222, MEMO1, CCN6, FANCB, ATP7A, DYRK1A, PDGFB, CDKN2A, INPP5K, RPS14, OXTR, TNFSF4, INSR, CLN8, RPA1, AKT1, EXOSC3, IL6, RCAN3, RAD21, TFEB, POLR1D, GPNMB, TTR, CYP1B1, TRPS1, IRF6, SYP, EDEM3, FLT1, CACNA1H, DOK1, RSPO1, GP1BA, FGF5, PRKACA, ALDH2, NR0B1, PIK3CB, SLC26A2, SOS2, TNNI2, NOS2, TRIM8, ARX, ABCB1, SNRNP200, CIART, DNAH8, MATN3, LIF, MMP13, GORASP1, IL23R, CALCA, FABP4, GNPTAB, RGS8, SREBF1, CHRD, HSD11B2, IL22, CREBBP, TGFBR1, CTSD, SOS1, CREG1, MSH6, HLA-DQB1, IDUA, RMDN1, SBDS, CCN2, FZD4, SLC11A1, MAN2C1, RD3, SMARCA4, CYP26C1, HLA-DQA1, PTHLH, COL4A3, TP53BP1, LAMP1, FAS, LRP5, TGFBR2, RGS21, PBX1, H2AC18, MAPK8, IHH, SRCAP, ADNP, TRPV4, TNFRSF9, CSF2, GAREM2, ZMPSTE24, RAB3GAP2, RHD, FZD2, LRRK2, NANS, PRPF4, CYCS, IL15, FUCA1, IGFBP3, RGS16, LDLR, ATM, H2AX, ANXA5, H3C6, CP, SDHB, DCLRE1B, LSM2, CCNB1, MMP9, FCAMR, GBA2, TREX1, HSD3B2, PROC, IGF1R, ATP6V0A2, VPS33A, KDM1A, ROR2, TPP1, MTHFS, SMC6, ERCC2, VDR, SMAD7, NUDT6, SPARC, CYP21A2, AIFM1, CHD4, GNRHR, CMC1, SMAD3, RCC2, ANK3, LIG4, MMP10, ZNF469, TBP, GH1, BGLAP, SOAT1, CTLA4, CCR5, CEP290, COL3A1, PDE4A, CCR7, TGFB1, BMP7, RAB29, ARSA, DCN, KMT2D, CTNNB1, CTNS, MTHFR, EFEMP2, MPL, UQCRC1, CLCNKB, FGF1, TM2D3, POMC, GRN, SOX10, PTGER1, CCDC28B, PF4, IGF2R, CTC1, WNK1, GUSB, PSMA7, H2AC20, EGFR, H3C13, JAK2, NLRP3, FCER1G, TNFAIP6, IFIH1, ZBED6, TP53, PKLR, SQSTM1, BDNF, GNS, UGT1A1, CTDSP1, COL11A1, NUF2, CXCL10, F5, ILK, PAX6, TNFRSF8, FANCC, ACE, ITGB3BP, DDX11, TIMM17A, NPHS2, ESCO1, RAD51, RPS20, SERPINE1, UFM1, SKIC2, LRP6, HLA-DRB1, GHR, WNT3A, TGFB3, RFT1, RGS13, NBAS, DLK1, HSPB2, SLC9A3, LPL, FCGR2A, STAR, PRKN, IL10, GFI1, CRH, ADA2, UFSP2, IL7, UFC1, MORC1, NBPF15, SLX4, USB1, RPL35A, KITLG, SMN2, CA2, SACM1L, STIL, IGF1, HSD11B1, CLN3, LIPA, HP, SNRPN, CLCN7, CDK5RAP3, H2AZ1, HMOX1, TNFRSF25, H3-3B, SMARCC1, BMPR2, RUNX2, CDKN1B, PPARG, FGFR3, TCIRG1, MCFD2, RNASEH2B, TGFB2, G6PD, DIS3, EPC2, FANCI, ELOVL1, CASP3, WNT7A, KLF11, NPC2, IDE, LTBP4, EXO1, CGA, A2M, RPS24, RAB18, LY9, LRP2, DNAJC21, USP8, EFL1, ARID4A, PINK1, ITGA2, DSTYK, SOD2, IL1RN, TGM2, NOTCH3, IFNG, VEGFA, GBA1, GATA2, FN1, NEU1, ADAMTSL2, IFNB1, LEP, CYP17A1, DKC1, SRC, PRKDC, ITGB1, RPS26, ANOS1, SP7, CASR, NOP10, ELP1, SI, SNU13, ABCD4, POLR3GL, JUN, IHO1, TCOF1, ACTMAP, IL4, ATP1A2, MGAM, KDR, STN1, COL9A1, CRP, CCR3, NGLY1, TERF1, CC2D2B, GALC, TNF, EPO, BRCA1, APOA1, PNO1, SH3PXD2B, ETS1, VEGFB, RPS27, NOD2, RNPC3, ERCC6L2, ADAMTS4, WNT1, PTGS2, PIK3CA, MMADHC, CXCL8, BSND, EFEMP1, ADAMTSL1, KCNJ5, MVK, CSF3R, PTPN22, TGFA, SNX10, GALNT2, SOST, TNFRSF14, FGB, EDN1, GNA11, APOB, IL6ST, P3H2, S100A9, SHBG, APPL1, PGM1, GHSR, RASSF5, ETV6, SPMIP6, SMARCA2, CYP11B1, PHF6, KRAS, RHEX, VWF, PDE8B, ZFPM2, GATA3, PTH, TNFRSF11A, FANCE, ITGB3, COLQ, SEMA6A, SLC26A1, IL24, HLA-B, KL, MOGS, DOCK10, CD40LG, ADAR, RBM15, DHDDS, MMP3, CST3, COG2, TBC1D20, HBB, KCNH1, IL18, CAT, PTN, RCC1, IL3, STT3B, TF, SMARCAL1, ALX4, TSPAN12, NIFK, TBC1D9, IKBKG, ATP13A2, FLT3LG, GHRL, IL12A, GATA1, NFATC1, GGCX, CTDP1, B3GALT6, RPL11, AGA, H3C12, RGSL1, IL6R, MECOM, TERT, ERGIC1, HYAL1, MYB, COL9A3, DKK1, SLC10A7, RPL26, CHD7, MMACHC, TNFRSF11B, MAN2A1, ATRX, FBLN1, APOE, CLU, DOCK7, CD44, DYM, GNRH1, TRIP4, PIGT, TNFSF11, BRIP1, COL4A2, ATRIP, SLC5A2, PTGER4, NEDD4L, CREG2, GLA, ADAMTS2, GNAS, M6PR, IGF2, LEF1, MKRN2OS, DR1, HIF1A, GDF5, IL1B, TNFAIP3, FGF2, MMP1, FGFR2, SAMD9, RUNX1, SETD2, HPGD, PARN, PDCD4, FUCA2, SZT2, UGCG, BMP6, RB1, MYC, LNPK, PTGER3, ARSG, FZD5, STAT4, LIPC, AKR1C2, RERE, PRPF6, IL1A, ATP1A3, XIAP, NAGA, SANBR, HNF4A, COL9A2, PPT1, B3GLCT, SRP54, PPP1R2C, ATP2B2, MADD, RABIF, NR3C1, GNPTG, APOA2, BECN1, CD34, EXTL3, CSF3, ACADM, IDS, MDM2, NIPBL, RGS7, FCGR3A, RAD50, CASP1, CCL18, SPP2, CYP3A4, COL4A5, MMP14, MYH11, CCBE1, SGSH, FCGR2C, PDCD1, NPC1, TNFRSF18, MAPK10, DNMT1, SETX, F9, ASPH, ST7L, APOA5, ALG6, COMP, SPP1, HTR3A, LOX, ACAN, COG4, PTPN11, MANBA, CFHR3, ANK1, PLA2G6, LHCGR, RNASEH2A, SLC12A1, LMX1B, SEMA3A, GALNS, FANCD2, CYP1A2, ELN, SMC3, VEGFC, MBL2, ENPP1, HBG2, MRAP, MMP2, SLC2A1, FGF13, THPO, HFE, OPN1LW, CYP11A1, MB, PCNA, FDPS, ACVRL1, FBN2, WDPCP, MEN1, VPS35, NLRP1, SNCA, MAN1B1, POMGNT1, RPS17, TET2, TIMP2, IFNAR1, NR5A1, NPM1, CHIT1, PEPD, HNF1A, SIKE1, CCR1, MAN2B2, PLD2, POLI, MAPK14, NEUROD1, SMC1A, TOMM20, PDE11A, SEMA4D, MMP7, SREBF2, SERPINC1, STAT3, EP300, AVP, RAB10, MTR, TOE1, RPS10, ADAMTS20, WRN, PLAT, GJA1, RNASEH2C, PIF1, ID3, RPL15, DAZL, TNFRSF10A, APOH, NOTCH1, EMD, EDAR, KCNA3, AARS1, IL21, DDRGK1, ERAP1, AXIN1, ATL1, MAP2K1, UNC45A, ARMC5, H3-3A, HGSNAT, CEBPA, RPL31, ALPL, KAT6B, PON1, CD40, SST, IL13, IL1R1, CHTOP, COL1A1, FLNA, ODF2L, HADHA, KAZALD1, CTSB, CCL3, HOXD10, SCARB2, APOA4, ORC1, TNFSF18, PSAP, NEK9, DYNLT2B, MAN2B1, METTL13, FBN3, ERCC4, SLPI, TONSL, FGFR1, ENG, ALB, FMO2, CCL4, VMA22, MUL1, COL1A2, FCGR3B, FANCG, JAG1, ANGPT1, STAT1, TLR4, PRL, SLC2A10, VIM, TSR2, TNFRSF1B, SOX9, RPRD2, F3, CD36, RASA1, ASAH1, DVL1, FCGR2B, RPS19, NOS3, NAGLU, PRKAR1A, TWNK, COL2A1, FANCA, ADAMTS7, RGS18, PRKACG, GUK2, BMP4, TRH, MTMR14, RPS29, ZNF687, RGS4, RGS1, CBS, COL10A1, SOD1, IL2RA, KCNK3, SYT1, FGA, IRF3, PIK3CD, CXCL12, IL5, CAV3, CHI3L1, PARK7, TWIST2, ARSK, SKIC3, BRAF, LCE3D, EXT1, EGF, ACD, RELA, TIMP3, HBS1L, KCNJ1, BCL2, CLN5, OSTM1, NTRK2, RAB3GAP1, CFHR1, NHP2, WNT11, RPL5, FANCM, VPS54, E2F1, DOCK3, BMP1, DVL3, EVA1A, ITGA4, NRAS, RIGI, SMPD1, NOS1, NGF, NOG, RTEL1, MFSD8, ALOX15, ISG15, POU4F1, SOCS5, RET, BICD2, SAMD9L, CAD, MTOR, VHL, PRG4, HLA-DQA2, PTH1R, CEBPB, OTULIN, LMBRD1, SAMHD1, CTSA, SIL1, LMNA, CNKSR1, NR4A2, RGS5, LMNB2, MEFV, GHRH, ESCO2

Column: 41598_2024_79532_MOESM2_ESM.xlsx-Sheet1-Unnamed_2
Genes (42): MAPK14, F2, HMOX1, AKT1, EDN1, MMP2, IL2, ITGB3, NUF2, TP53, IFNG, EGFR, XIAP, RELA, MMP9, NOS2, ESR1, PCNA, NOS3, IL4, CD40LG, PIK3CG, MMP1, NPM1, INSR, RB1, STAT3, CA2, CYP3A4, PPARG, CCNB1, JUN, MDM2, PTGS2, TNF, IL6, NR3C1, CASP3, PRKACA, IL10, MYC, BCL2
